Paper: PMC9297641 (part 68 of 92)
Source: Rummagene, which extracts columns of genes from supplementary tables. Genes are given as human symbols even where the study used another organism, and not in the table's order.

Column: 12920_2022_1306_MOESM3_ESM.xlsx-GO_gene_sets_used_in_the_GSEA-Unnamed_196
Caption: Additional file 3. GO and KEGG gene sets used in the GSEA
Genes (622): INPP5D, FBN1, DMD, CAPG, SLC25A12, MMRN2, FKRP, PTS, MAP3K12, CD8A, HDAC4, MT1A, MRPL33, TFRC, P2RX5, RAB1B, RABGGTA, TXNL4B, SOX13, TCIRG1, SHH, NT5C2, OR8J3, EEF1A2, TRPM7, GNPAT, PRKACG, APRT, CCL5, USH2A, TERT, ADAM17, MMAA, PARS2, IAPP, HLA-DRB1, CYP17A1, SULT1A3, TAF6, LRRC8A, OR51E2, SMO, MRPS23, SMAD3, GTF2IRD1, BTRC, TRAIP, HIRA, PPP6C, LMOD3, RPL26, NOTCH2, KRT10, FTSJ1, JAM2, RAD23A, RARG, MDK, NPY1R, CHRNG, CD163, PIK3CA, PDGFC, GCM2, MAP7, SH2D5, USP53, SLC67A1, TFG, REST, TSC2, SLC39A8, PTPN2, PDLIM7, NFIX, ARID2, CYP19A1, CYP21A2, OTUD6B, AZIN1, CCL2, HSD17B4, LY6G6C, PIK3CD, ECEL1, MYEF2, TGFB1, LGMN, GP6, HPS1, PSMC6, PRKAG1, UBE4A, CD19, GDNF, HNF4A, KIAA0586, LRPPRC, COL9A1, NCBP1, PACS1, PSMC3, INSR, NIPBL, NUP160, PAK3, CHN1, RAPSN, CHAC2, ATP2B4, DDX59, MYD88, STK4, ARX, CXCR4, SOX10, ADIPOR1, DYNLL1, TIAM1, PSPC1, VCP, RHOC, FCHSD1, DMGDH, CACNA1H, PHF21A, PIGN, FANCE, PIWIL1, MAPK11, LDB1, PLEKHA1, PRDX2, CCNA1, LIPC, ATP6V0A2, PAG1, MEIS2, PSMB8, FLT4, POLR3H, SHROOM4, TPI1, BCAN, MYOD1, AFAP1L2, IL18R1, RIT1, XRCC4, ATP6V1H, GATAD2B, XRCC5, UCP3, PGM1, BGLAP, ME1, SMOC1, PGM5, IRF7, RBM20, FZD5, WDR35, ERCC5, RYR2, XPA, LBR, OR52N1, NUP214, TNFSF10, GTPBP10, PIM3, SPINK5, CBL, GPAM, ZP3, MYH3, NOX4, NEK2, RBM8A, XYLT2, CRNN, FGF23, RGS2, LPGAT1, SRPK2, RHBDD1, RTN4, TGFBR2, YWHAE, CFLAR, RIN3, FOXH1, CALCR, SH3BP2, USP9X, CAPN1, TNFSF18, ROCK1, SOD2, THOC5, PPP2R3C, SNX3, CCND2, RYK, SH2B1, RSPRY1, MAP1B, RBM22, TNF, MAP3K6, ITGA2B, MYO7A, MKKS, BLK, KCNAB3, LYZ, TFAP2A, MAP2, SPG21, SIRT7, SCD, WAC, NUSAP1, RNASE6, KRT7, PIGY, SFRP1, PPP1R9A, RASA1, PDK3, LGALS12, PORCN, SIM1, MYL2, RPS6KA5, TACR3, RPS24, TGDS, GLRA1, GABRA5, CALB1, SERPING1, WDR81, TBC1D24, PLEKHA4, PAM, CHD7, CAV1, CAV2, EZH2, ADAMTS13, ARL3, NOLC1, NCF4, PRKDC, CACNA2D4, HTR2C, PRKACA, GHRL, SMARCB1, CCR6, OPRK1, CASP3, ALKBH8, MAPK7, BRSK2, SNRPB2, RSPO2, PRKCH, CBX8, MFN2, TRRAP, TNFSF9, STAMBP, CDH2, IDUA, NR1D1, ATAD1, EP300, RERE, LDLR, TSPO, PLXNA3, CD3E, RFPL1, FZD6, HYAL3, RPS27, NLGN2, BCL2, DARS2, CDT1, TNFRSF13B, TMEM108, MBTPS2, DAZ2, SLC38A2, AMIGO1, CASP8, CHST1, TP53BP2, PRKCA, CINP, STX8, TMCO1, RBPJ, VPS13B, BBS1, ARID1B, PCYT1B, INPP1, CNGB1, PKD2, PEX6, PRKACB, PSEN1, KCND1, PTRH2, POU3F4, HTRA2, FBXL15, ABHD5, COL8A2, TFDP1, SLC4A1, VPS28, POMT2, ZGPAT, PEX16, ST3GAL3, DYSF, MYH7, TUBB, USP30, PRNP, POLG, TLN1, VIM, OTX2, OFD1, SPRY4, MST1, MALL, NCR1, EFHC1, XPC, VN1R4, MLLT6, DIAPH1, IL10, RPS6, BRCA1, MYH9, MELK, CTR9, LRRC8C, AHI1, DOCK5, ABCB11, LRRN1, SDHA, IL1RAPL1, RIPK1, CDKL5, PIK3CB, RSAD2, TRPM4, RFWD3, ZC3H12A, ALG2, RRM2B, HYCC1, NEFH, TYROBP, SPTB, MAP2K2, HDAC3, CCL8, TRIP11, LRP6, NDST1, RRAS2, CEACAM1, RARA, PRKCI, RBL1, TWIST1, ADA, CASQ1, PCYT1A, RLBP1, PLP1, HK1, PPID, GLUD2, WNK3, SPTBN4, PTPN6, MC1R, CD1D, PKD1, PLSCR1, SLC30A4, PIP5K1A, DIABLO, PDXP, PODXL, CHD4, PYCR1, PPIB, C3, GJB3, DDC, SHOC2, CACNA2D2, SMAD4, PRSS12, OR4K13, STARD5, FBXW11, KCNK9, RING1, HORMAD1, UGP2, NPR1, WNT7B, PPIA, PDGFRB, NDUFS8, PPP3CA, SH3PXD2B, PIGG, MMP8, NVL, NAGA, KCNJ13, KIF1B, USP7, LPL, COQ2, NTRK1, MMP19, PRKCG, CHRNA10, MEIS1, ROCK2, SORT1, CCL3, DHDDS, B4GALT4, SAFB2, MAFB, MED12, GOSR2, SNAP29, BRCA2, STIM1, MMP9, SEMA6B, PLSCR3, SKI, NOL6, ARF6, CCL28, NETO2, PTPRJ, CD40, ITGAM, SFTPD, RHOA, GDAP2, PLAG1, PPM1A, TAF1, CYP27A1, EDARADD, NME2, GABRD, ERGIC1, ABCD4, CDK5R1, SCARB2, RIN2, ACTG2, USP32, PTGS2, TRPC4, RGL3, PSMD12, PLCG2, MYSM1, GP1BB, PPARG, PAK2, LMNA, RRAGD, NEUROG1, USP47, SLC30A5, NEXN, XRCC3, ACAT1, CD81, KIF5B, ATP6V1E2, SERPINE1, SLC1A3, TRPC7, SLC11A1, RCOR3, MAPK3, RPS26, ARHGAP21, IRS2, COL7A1, DTNBP1, SASS6, AURKB, TGM2, SP100, FOXE3, APOA2, LEMD3, KRT20, DYNLT1, NAPA, OMG, AP3D1, MYO9A, BGN, TACSTD2, GAN, NDUFV2, ACTL6B, ATN1, ZNF462, STK11, PCNA, ASAH1, POLR2A, CCBE1, SRC, AHR, IFT52, MYLK, SUMF1, CXCL14, RAP1A, NONO, PLD1, PREX1, SENP2, DDX21, PER2, CD28, TLR9, CNOT2, PSMA1, SOX4, FAM20A, NAP1L1, MRPS7, PPFIA3, ARHGAP15, FGF9, RNASEL, EGFL7, HLA-B, PF4, CALR, GALNT17, SERPINA7, SLC25A24, ING4, NR4A2, UBL5, ITGB1, NDUFA13, RP1L1, ARHGEF7, ADIPOQ, ITPR1, P2RX4, SCT, CCDC3, STK36, RNF8, FANCB, YY1, ATP1A3, PDPK1, EIF2B5, MEF2C, CARD9, UBE2T, CEP290, PAFAH1B2, FBXO31, SARS2, REEP4, JAK3, PLOD1, CD46, MT1H, OXCT1, SON, ATP2A3, LAMB2, RPL13, ITPKA, APLN, MFGE8, INPP5E, CUZD1, DDHD1, MCTP2, SFTPC, ACTB, TRAPPC4, CD33, PROK2, MTX2

Column: 12920_2022_1306_MOESM3_ESM.xlsx-GO_gene_sets_used_in_the_GSEA-Unnamed_197
Caption: Additional file 3. GO and KEGG gene sets used in the GSEA
Genes (630): IRS2, SLC13A5, ABCB4, MEF2C, DLG3, ADAR, DNAJB9, NDUFV3, RARRES2, PUM1, NEFL, TBL1XR1, BBS1, BMP2, PLCG2, VAMP3, FBF1, SGSH, PPOX, MVP, VCAM1, PAK1, CCT6A, CCNB1, GEMIN8, KCND3, SLC25A1, PLCE1, CALR, DCHS1, MYOM1, SESN2, PPP3R1, BOLA3, TAF7, LYAR, MYSM1, SH2B1, ZFP36L1, SLC40A1, NDUFA9, RAC2, MSN, TRAF6, RIPK2, PAFAH1B1, PMPCB, AKT2, LMOD3, RFC2, SNX16, CDAN1, PFN1, CEP290, MMP14, PAX1, SYK, ASAH1, SLC26A6, CBL, PIK3CG, PKN1, INS, SSB, ITGAM, AURKA, SGCE, CACNA2D2, INSR, SCNN1B, WAC, PRMT7, SCTR, RERE, DPAGT1, POR, PDK2, CBFA2T3, EHMT1, PKMYT1, PNPLA2, LIME1, PSMD13, PSMD1, ATM, NR3C2, PSEN1, PTPRK, TIA1, CPNE1, VN1R5, SETBP1, IL10, CAMK2D, PAX2, MRPS28, LAX1, FOXC1, FANCG, EXTL3, UBAP1, CFLAR, P2RX5, SRCAP, PPARA, BIRC3, LPIN2, PCCB, PTAFR, TKT, TRIM32, RIOK3, SYT17, SPOP, NPR2, MAGED1, STEEP1, RAD54B, TOMM7, COL4A4, SPSB4, ACTN1, MYH9, NXN, SDC2, IRX3, GCH1, PCYT1A, ITGB1, CCL2, PICALM, PAFAH1B3, NBN, MYO1C, MTA2, NUP188, BDNF, ARMC2, MAPT, ATP6V0D1, RFWD3, BTK, SCO1, FBXW11, DYRK1A, PRKAR2B, SLCO4C1, HTR3A, SFTPC, OR51E2, NBR1, METTL3, NIN, BAP1, CCAR1, STK11, CAMK2B, CFL2, COPB2, RIN3, HAP1, MTFR1, TLN1, SMARCC1, NUP37, FANCF, TBC1D23, CAPNS1, MT1B, WDR4, NAGLU, PIAS4, ZDHHC12, BACH2, TMEM127, SMCHD1, C3AR1, GMPPB, ELAC2, FZD2, NAP1L2, OR11G2, GPC3, CD40LG, REST, MAPK8, ACAA1, CACNA2D4, RAB1A, MAF, VPS18, OPRM1, AK3, IRF4, MYADM, FBXO44, NDUFV2, NGFR, ZNF566, ACTR5, SEMA3E, PEX16, QDPR, SRD5A1, PSMB9, PCNA, KRT9, PLXND1, OR4F5, AGRN, TFG, ZMYND10, LRP1, SCN5A, CASP3, MRAP, TGFBR3, PHLDB2, CAV3, ITGA3, KIF11, RAP1B, SUPT5H, DHH, NCF1, LRP5, IRF5, IDUA, BCL11A, CXCR4, NUP54, IL27RA, CCL3, DNAJC19, APOA1, CYB5R3, PLAA, RAD23B, NUP85, TLK1, PIK3R1, HCFC1, MAPK1, NDUFB11, NEFH, PACS1, SCARB2, RAD21, B4GALT3, BCAS3, PRKCD, ATAD3B, GCM2, SNCA, PDCL3, BLK, TMEM106B, LAPTM5, TWSG1, CYP26B1, PGA3, SORD, DACT1, MS4A1, ZIC2, DVL1, KIF5C, CA4, CDC7, PTK2, ATP7A, PTN, PARD6A, CCL13, NUP107, HPS4, SNAP25, IKBKG, PKD2, RGS3, EEF1A2, CPNE5, SH3GL2, UGP2, TGFBR1, CASP4, EMG1, PSCA, PTDSS2, PLA2G4A, GJB1, SMARCE1, FAT4, IDS, WT1, RIOK2, ADSL, SDHD, RNF135, PTK7, YWHAH, VIP, SRF, S100A10, GDF5, XRCC3, PRRT2, TPCN1, OBSCN, PTTG1, SLC22A13, USH1G, ISG15, OSGEP, HSD3B7, NCF4, MYLK, PEX14, RRAS, PBX1, SHH, MYO1A, SLC4A4, ENPP1, RNF2, PITX2, FZD5, RFNG, RB1, PLA2G6, HIRA, PPT1, RAB27A, SMARCA4, PIK3CD, BCL11B, TRNT1, F11R, SOX15, NRAS, MCM2, SMARCAL1, ZRANB3, NR1H4, TMEM38A, TP53, MAN2B1, MAP2K6, SAA1, TAS2R38, NKX3-1, HSPB1, LZTR1, TBK1, RPS27, SYNJ1, MCTP2, RYR1, BGN, SPINT1, CSNK1D, FOXF1, PARP11, AGTPBP1, YY1AP1, WNT2B, MYO10, COL11A2, AQP2, RHOG, MAPK9, HIP1R, GDNF, PKN2, SERPINF1, PUS1, PIGV, TRPV4, SLC25A20, EPAS1, SMARCB1, SH3GLB1, COLQ, TRERF1, WDR24, AP4E1, LIPH, ACOT1, SLC45A3, DPF2, RPL27, FBN1, CDH2, SLC4A2, FLNB, TPD52L1, IL12RB1, CHCHD2, ICAM1, BLMH, MT1X, ALPL, CNTNAP1, SHARPIN, HSF4, RPS7, TIMP1, NR1H2, NEK1, MFN1, LRP8, NEUROD2, PRKCQ, TRPM4, RNASEL, PRKCA, RAB11FIP1, ZNF304, CD9, BCL6, THOP1, OCRL, SULT2B1, ADAM17, CDK5RAP1, KEL, ADAMTS1, FANCB, RABGGTB, SLIT2, SMOC1, GABRA5, PEX1, L1CAM, RAB8B, NOTCH4, ABCB11, IER3IP1, KIDINS220, ADIPOQ, PPP2CA, VEGFA, NOS3, TIAM1, TGFB1, TFDP3, PAK3, PHYH, SEL1L, NAV3, INPPL1, APOL1, PSMA2, RPL3, PTCH2, ACTN2, POLH, ARX, SMAD4, F5, TLK2, SOCS5, ZC3H12A, WDFY3, PSMA3, ELN, NRCAM, PIGL, HIC1, MKKS, FKBP14, BOK, FOXJ1, PCBD1, CAMLG, PTPN2, OXA1L, NIPBL, PPARG, CCBE1, FANCE, TYK2, NSDHL, VASP, IFT140, LY6G5C, RNF125, SORBS2, XYLT2, ZDHHC2, NVL, STK4, LCAT, NUP153, DENND4C, RNASEH2A, MT1A, RBL2, OPRL1, RRM1, CCNF, TPR, CACNA1I, PKP2, MMP2, GIPC1, LOC102724197, FIGNL1, CLDN18, TGM1, ATP1A3, GUSB, RYR3, DLST, SULF2, LIPE, PEX3, BNIP3L, ITGA1, SLC7A5, GNA14, TCF4, TOP2A, HOMER3, CD79A, ADAMTS10, ANKRD11, CD1E, EPB41L4B, RAB33B, NUP88, AIFM1, WNT7A, ZNF207, TSEN2, SLFN11, TMEM63C, IL12A, KIF23, PLTP, NODAL, PBXIP1, KCNAB2, STAC3, PIK3C2A, OTX2, MAS1, MMP9, SQSTM1, SAR1A, MARVELD3, PDGFB, PLSCR3, LRP6, TBC1D24, RPS3, MRPS16, NOL3, PEPD, NCK2, HELB, LMNA, FN3K, PITX1, COX6B1, TFPI, PNKD, SYTL2, P2RX7, LIG4, IGLL1, RCC2, ETFA, ABCG8, FAM3A, CLCN4, KCNK6, SLC3A2, NTRK1, GPR15LG, MADD, RALB, LTA, KRT15, DOCK5, DDHD1, ITGB3, DYNLL1, TLR9, PLAGL1, HS6ST1, UNC93B1, CCL19, ARID1B, LAMB3, TRIP13, OGT, SEMA4C, TLR2, NDEL1, SPTBN1, SLC12A6, RAB18, WNT10B, TRIT1, ANLN, ERCC3, CALM2, TMOD1, KIF7, COG6, MGAT1, PPP3CA, CAV1, LAMB2, PTPN11, C19orf12, PPP1R11, SMAD5, ABCD1, APC, PROS1, CNOT8, ZNF81, PDK4, GATA4, BBS2, CTRB2, CLIP1, CD4

Column: 12920_2022_1306_MOESM3_ESM.xlsx-GO_gene_sets_used_in_the_GSEA-Unnamed_198
Caption: Additional file 3. GO and KEGG gene sets used in the GSEA
Genes (621): NIPBL, PAK2, NF1, ATAD1, FAS, ESR1, LTF, EDN1, TSPO, PLA2G7, RNF14, NUAK1, GSTO1, MRPL19, PIWIL1, NDUFAF1, SLC38A2, LMAN1L, NUDT9, PRLR, TREM2, MAPK3, PIK3C3, TIMP2, ARL3, AURKA, CEACAM1, HNF4A, APC, PFN2, HTRA2, PLK1, PPARD, MYO1C, ADAM9, HOMER2, VPS35, MMP11, JMJD1C, BLOC1S3, EZH2, SOCS1, SAMSN1, UBAP1, NME4, ACAT1, TMEM88, INPP5A, SPG7, BCL2, RAB8A, CHMP4C, SVIL, PRDM1, TRRAP, CALR, PSMB10, USP30, PAFAH1B1, SEMA5A, VAMP8, PDK4, ERCC8, ZNF536, WDR35, SETD3, TICAM2, STK4, BAD, OR4K1, CRLF1, THOC1, FADD, RAB8B, TMEM59, KLHL1, PRKACB, ALDOB, UXT, RECQL5, PDGFC, PELI1, CXCL12, DYRK1A, ATG10, NTRK1, PSMD2, SH3GL1, BRSK2, TPP2, ALDOA, NDST4, LZTR1, NRAS, MTA3, SEMA5B, MAPK1, SH2B1, SFRP1, L1CAM, ZNF350, ABHD13, PA2G4, BAZ1B, ATP6V0A2, CA2, PSEN1, RPL5, SCN5A, PBX1, OFD1, EHMT1, INSM1, LMNA, ITGA4, ACRBP, TEK, CACNA1H, ALX3, C1QBP, GLI3, EXOC7, RFX3, PCCA, MCFD2, PRPH, STYXL1, ATF4, TCIRG1, BCL10, HYAL3, WNT16, KATNAL2, KIT, TMEM38B, ACOX1, PEX6, BOLA3, PLEKHG2, STAT3, ALS2, VCL, AP3D1, SLC25A1, PRTN3, MAPK10, HRAS, SPP1, ATP6V1A, NUMB, ANKRD11, SPIRE1, HAVCR2, WNT11, RNF8, DYNLT1, SLC45A1, PRDM6, PSMA3, LINS1, CHST11, B4GALT2, TCF4, SPHK2, AGTRAP, RB1CC1, TLR4, NIPSNAP1, CD22, LITAF, MYO9A, CYP17A1, CACNA1D, EXOSC9, NDUFB8, LRP6, CTLA4, MAX, OR11H4, TPM1, LPL, MT1A, XPO1, CTBP1, DTNBP1, MBNL3, TRAF2, KRTAP10-4, SIL1, MAD2L1BP, HSD3B7, PAX9, FGD3, POT1, RAN, CCL28, WDFY3, THBS1, TINF2, ATF1, TGM3, KIF5A, RNF113A, PIGB, TBL1X, JAG1, STK24, SOX4, USP10, DYNC2H1, NLRP3, ALG12, SEMA3E, P2RX7, MT1E, TOP2B, MT2A, RPL10A, ATP6V1F, PSD, PVR, PRNP, PPM1A, TSFM, SMARCC2, SIPA1, MAPK11, PLAC8, GJA5, MTMR8, RHAG, HAP1, RNF4, RTEL1, EXOC4, GRN, EBF3, LXN, PCP4, ABCC3, MAGEL2, IKBKG, XYLB, ITGB2, BIRC5, ARRDC1, IL18, CLEC6A, ISL1, AP3B2, ANTXR1, ZMPSTE24, HECW2, SON, DNAI1, TLR3, IDUA, TMCO1, PMPCA, PRKG1, ABCA4, BECN1, SHOC2, CAV1, FANCA, TRH, ATN1, ATP2A1, PTP4A2, CYBB, KCNQ1, GALM, TBC1D24, CD40, BSN, ABCC9, LATS1, PAM, SDHA, RBBP5, SLC44A2, BID, PDGFD, NCOA1, TBC1D5, SREBF1, TNNC2, PPP1R14D, KALRN, TOR1A, PLXNA1, RASA2, WAC, CNOT2, MMP25, PICK1, PPP2R1A, SYCP3, ATP1A4, PTPRM, PIK3R2, NMT1, CHST3, PEX1, DERL2, SH3GLB1, TRPC1, SEMA6A, WNT2, IL17D, ARID4A, FLII, PRKCE, MECP2, MAP3K7, CAPN3, SPAST, LBP, PECR, GATAD1, ACTN2, SLC2A1, MYH9, CRTAP, PIGT, POLR1D, SMARCB1, VPS28, DENND1A, CACNA2D4, MMP14, CCL21, PTPN3, SMAD3, XPA, SLC39A8, PHF23, PEX16, PIK3CD, SOX10, MAK, OBSL1, RPS20, FANCE, NEK2, SMAD7, SORL1, BRAF, PRKACA, NAGS, KCNK6, SMOC1, PGA5, SOD1, MFHAS1, RAB3A, GPRASP3, SLC25A12, TAF9, CNNM2, SLC38A1, KLHL24, GMNN, TEX264, MRPS34, PORCN, SEMA6D, HADHA, TRIP13, RRAS2, RPL35A, RDH12, ARSA, TRIM44, APOBEC3G, RAB33A, LAMC1, FGF17, MRPS18C, FZD5, PPP1R12A, RREB1, PSME1, TPRKB, HSPA14, STAG2, TNKS, TGFBI, ZAP70, MAPRE2, SYNE2, BLMH, WDR26, BAX, CTDP1, MDK, SYNJ2, PTPN6, HERC1, HUWE1, PRKCZ, MN1, CSF1R, MIF4GD, ADAMTS17, CCL14, RPL23, SNTA1, PRKRA, TRAPPC4, ZFP36L2, MUC1, MECR, AURKAIP1, RGS4, PTEN, KCTD7, CCL2, TGFBR2, CD74, NAP1L3, HTR6, PADI4, TM7SF3, PRKCQ, PPP2R2D, ERCC6, SOX18, RNF31, GDAP2, EMD, RAB23, THUMPD2, MEGF10, SLC7A5, P2RX1, ELOVL5, SLC25A23, CCL5, PSTPIP2, KCNJ2, MORC2, RASIP1, ESPNL, ZNF207, MIF, CSTA, DHX38, FARS2, SDC1, DDX18, FOXC1, SPATA6, SMAD6, NDUFV3, RAI1, PHIP, HELLS, MRPS25, TP53BP1, VPS4B, OAZ1, RRAS, ARHGEF11, MAP1LC3B, XRCC1, NR2E1, LYN, ENPP1, USP9X, RNASET2, OR4C15, RGR, DDX21, TFPI, MT1B, MAN2B1, RPS27A, RFC2, HTR2A, PKD2, KRT10, STAT5B, ZNF81, ECEL1, HYCC1, PARP9, LIME1, WNT1, HP1BP3, ADAMTS1, SHANK3, DYNC1LI1, WDR73, CUBN, CACNB3, EPB41L5, MYH11, LPIN2, SGCG, PIK3CG, MAP1LC3C, MCF2, CLCN4, IL1RAPL1, SPTBN2, FZD6, SLC16A3, HSD17B4, RDX, REST, IRX1, ITGB4, NDUFS3, CCM2, NEUROG1, MCOLN1, NTN1, RBBP6, USP7, GOLPH3, PIGC, TNFAIP3, S100A10, CHAC1, RAB34, NKAP, SNCA, CXCR4, PHGDH, C1QL3, NUP133, TPM3, BBS2, BLTP1, SEMA4G, TRIO, SLC25A19, ARNT, C1S, PTN, S100A8, TFEB, SLC9A6, SEMA4A, SP100, SCRT2, ERCC2, RPL4, TGFB1, NFE2L2, POLR3H, ATP1B2, CD5, PPM1B, SYVN1, ERCC4, SEC14L1, PLN, CHD7, UROS, TNFSF4, ALG14, ITGA2, BIK, HCN1, YARS2, DACT1, ITGA6, IFT52, B2M, KLF9, ST3GAL4, DCX, FTO, RILP, RAPSN, FTSJ1, ROM1, TLK2, IFT80, ANAPC1, FANCG, KIF1B, FGFR3, GAD1, SPHK1, RGN, NUDT16L1, RSAD2, BRCA2, LDHA, SPSB2, SPTBN1, ALDH6A1, DRC2, PAK3, RAD21, RGS2, RSPRY1, OAZ3, LAPTM4B, OPRM1, CPAP, SIRPG, SLA2, B4GALT6, PLA2G12A, PCBP1, ZNF580, SLC5A2, ATP8A2, CCND2, CYP21A2, CALM1, MRAP, TPM2, SLC35B3, AGTPBP1, GALK1, TAAR6

Column: 12920_2022_1306_MOESM3_ESM.xlsx-GO_gene_sets_used_in_the_GSEA-Unnamed_199
Caption: Additional file 3. GO and KEGG gene sets used in the GSEA
Genes (623): ARSA, TP53, STAG2, CRLF1, MT1B, POMC, POLR1D, PIGV, NR1D1, CSPP1, TBCA, RFX4, RAB8A, ARHGEF7, ECE2, PLA2G12A, BAX, SVIL, PRLR, PRX, C1R, HLA-DPA1, SLIT2, XYLT2, LRRC40, P2RX3, F11R, ATR, SRC, TNFRSF18, DENND1C, TGFB3, VPS4B, CUL4B, PTEN, ELOVL1, HELB, PRNP, AGTRAP, RDH5, PTK6, SEMA3E, P2RX1, MFNG, HTR7, ACADM, SEMA3F, SLC35A2, KCNQ1, PFN3, RPSA, B3GALT4, USH1G, DRD5, TRPC4, MBD3, PSTPIP1, TOX, TSEN2, B4GALT5, PLOD1, SH3GL2, RPL38, IGF1R, RAF1, STAC, DYNC1H1, TRAF6, SPTBN4, WFS1, VAMP3, PLP1, COG2, PSMB8, MAPK3, FBXW11, METRN, SMARCAD1, LZTR1, MAP2K5, CYP26B1, POLR2A, ROCK1, SDC1, SLC24A3, RBBP7, RORA, CD6, ECHDC1, DERL1, ZNF622, RAD51C, SHC3, TRPM7, CCNB1, PDPK1, B3GALT6, PSMB4, CEP290, CCND3, RBM8A, PRG4, IL27RA, PIK3CB, CD28, RETN, RPL5, MYL2, ATP6AP1, STEEP1, FZR1, SMOC1, L1CAM, PTPRC, HCN3, CRYL1, PEX1, S100A9, RAD21, PTPN12, MAPK9, BAIAP3, MAFB, MIDN, CYP27B1, RB1CC1, ARRB1, MORC2, PHOX2B, PTN, ACTN4, NF2, SLC5A6, TRIP13, ALG1, CCNB2, PORCN, SULT1A4, INPP5B, FAS, HDAC8, PTRH2, SMARCC2, RPL15, BID, KCNK4, OR5AU1, PACS1, SIN3A, FANCA, SET, GNE, AIP, CCL21, BANK1, SLC5A3, KCNAB2, MUC16, RAB34, NTRK2, SLC6A9, CXCL12, SYNJ2BP, NCK2, AHI1, STYX, MTIF2, WNK1, IFT52, ATP1B1, LAX1, RAI1, MT1E, ITGA5, BST1, ZBED1, BAZ1B, PTK2, TPR, TSFM, SCO2, GAD1, SERPINH1, SMPD3, LMNB1, MMP14, DRC9, TPI1, SMO, MTM1, NSFL1C, OR8J3, CLDN5, CD36, AMMECR1, HMGA2, CCR2, DOCK6, SP100, CTR9, RDX, DYNC2H1, RELA, NAGPA, TIMP1, HLA-B, NPPA, AIM2, SHANK3, LRPPRC, CNOT2, NDUFA11, TMF1, MLH1, LAMA2, PAG1, CDC42SE1, SRF, FOXH1, SHH, PPP1CA, WNT5B, ACVR1, TRMT5, ATXN1, ITM2C, KCNJ14, PTPRN2, GPAM, TFPI, SCN9A, MAP2K2, PCYT1A, AURKA, MMACHC, PKN1, ITGA2B, ADAMTS13, CAPN2, MAPKAPK2, GSTO1, P2RY1, CDH2, KATNAL2, NCK1, PIGG, MAP2K7, SENP2, DACT1, SLC25A23, RASGRF1, PBX1, MEN1, BAD, MEF2C, TFAP2A, ERCC6, TTC7A, CNOT6, FLNB, TPP2, CXCL10, SPIRE1, ANTXR1, RPS19, SLC39A14, PLCG2, NPC1, FGF23, RARA, MAD2L1, USP45, ATP6V1D, SNX4, USP36, PCMT1, FOSL1, GORASP1, HPGD, TRPV2, PML, MEFV, CASP8, FZD3, PAK3, POMT2, ACSL4, RGS4, MPI, OR4A15, NDUFS7, CCR6, CCM2, XBP1, MIPEP, BCKDHB, DDX23, RELN, SPCS3, RNF125, MYO5A, CAPN3, LIPE, SMARCB1, KIF5B, PRDX2, RPS28, TLR4, IDUA, NUP85, DST, CCL16, ATP2A3, GFRA4, CDKN2C, RUNX1, KLHL13, ANK1, NODAL, PDE6G, ANKH, NDUFS4, BCL10, PSMC1, HTR2A, SLC25A4, THBD, SOCS1, TBL1XR1, HADHB, PDGFRA, PSMD3, ENPP1, RAB18, ERCC4, CCL3, PTCD2, EXO1, PAK1, CYP17A1, MYADM, BCL11B, TSPO, EPM2AIP1, CASP3, OXTR, KL, LIPH, PRKCZ, CTTNBP2NL, LPIN2, CD38, SOX6, GALT, MEF2A, DCLRE1C, PNPLA4, EZH2, ZAP70, ADK, PRPF39, JARID2, MAP6D1, IL11RA, GFM2, EIF4G1, ABCE1, UMOD, SUV39H1, PIK3R1, KIF3B, TTYH2, ITK, RNF31, CHD4, TRIM34, SYT3, PEX3, TAF15, SRP54, ZNF580, CHST3, VILL, ACO1, NDUFS1, FURIN, LPL, TLR7, SIX3, ARMC1, NDUFS3, PARN, CEP63, KRTAP10-6, IRF1, DDX47, IER3IP1, EXTL3, MTHFR, GMNN, SLC7A5, CBL, NFE2L2, CALR, GDAP2, RPL7, TRIM8, VANGL2, TAF10, RERE, CHD7, ARID1B, NDUFB8, LAMA3, ACHE, MT1F, IRS2, SIM1, MYB, ATP6V1A, CD40LG, UMPS, FZD2, SLC26A2, ZMAT5, SIX4, PSPC1, RPS27L, DHX33, TM7SF2, PTPRS, MAP2K4, SESN2, WAC, COL9A1, YWHAB, AIFM1, GMPPB, WNT10B, MTNR1B, SFRP1, PSME2, CDKN1B, SCN1B, METTL5, SDHD, SLC2A5, FASLG, SETDB2, PPP3CA, ERCC3, IL6, FANCE, TNFAIP1, ERCC2, KIF9, WNT16, TOE1, TMTC4, BLK, TAOK2, FIS1, PSMA4, NDUFAF1, OXSR1, F2RL3, PPARG, ZFP36L1, TRAPPC1, NUP214, HESX1, CEP57, NPM1, SFRP2, DYNC1LI1, CCND1, PFKFB2, ANKRD11, RET, SMAD4, MTMR2, NOLC1, ACSL5, BCR, TFB1M, KCNJ10, PIK3CA, ZNF81, SNX3, CRB3, MAD1L1, AP3B2, SON, BECN1, USP9X, RNF7, CDC14B, PIK3R3, PDGFD, TMPRSS3, TIPE2, EIF4H, TCF7L2, CD55, CC2D1A, INPPL1, RNF5, NR2E1, GATA2, SLC2A4, SLC6A20, JAK2, SAA1, DOLPP1, NPLOC4, TWIST1, CASQ1, SPARC, MED25, PIGM, NDRG3, NUP54, SYK, DCHS1, CCT3, MYO1D, APLN, CHST8, LRP8, CD180, SLC25A12, SMAD3, MEGF10, MAPKAPK3, MMP2, MAD2L1BP, SUCNR1, LDHC, KRT15, TCF4, PGK1, IDH3B, JAG1, IKBKG, PIN1, BIN3, IL4, CALM3, TNFSF15, ALDH8A1, CD320, CD79A, SMCHD1, ITPK1, MECP2, PRKAG3, CLSTN2, RBBP5, HEXB, TOR1A, ATP6V1E1, SPHK2, GCH1, HDAC10, WNT2B, MTAP, WRN, PLXNA2, AP3D1, LMNA, DCX, FBN1, PHEX, RIOK3, TNF, DNAJC1, VANGL1, LDLR, ERCC5, RHOA, THBS1, RAB3B, POR, SLC30A1, STK17A, PGS1, BMP2, DCTN4, SKI, HYLS1, SMARCD3, U2AF1, GTF2H5, USP15, PDYN, MRPS28, TNNI2, SULF2, BTG2, MMP19, IVNS1ABP, PRKACG, CYP19A1, CARD11, NAP1L4, PCCB, OPA1, ZMPSTE24, RNF34, MPND, SYNE1, MYOT, ZP3, IFT81, CACNA1I, TRRAP, BRSK1, CLIC5, MTMR14, RHOT2, CMTM6, TUBB3, ARL3

Column: 12920_2022_1306_MOESM3_ESM.xlsx-GO_gene_sets_used_in_the_GSEA-Unnamed_200
Caption: Additional file 3. GO and KEGG gene sets used in the GSEA
Genes (606): PLOD3, MYOD1, FANCE, NDP, NUMA1, ATP8B1, RPS27L, PINK1, SPCS2, RPS6KA4, PTGER3, POU3F4, NODAL, CD28, HRH1, BTG2, TRPC5, PUS7, RING1, FIP1L1, CACNG8, TEK, VANGL2, PBX2, USP45, CUL4A, PPP1R15B, HAO2, PTPRC, CCNE1, TBCD, ITGB1BP1, ULK1, TP53, ACOX2, PTPRJ, RPL3, PRNP, SPSB3, KIF2B, ARHGAP4, LACRT, DNAJC13, STAT4, SMARCE1, PSMA5, BMPR2, PSMC2, TWIST1, PLRG1, HSPB3, MAPK1, FPGT, MYH9, MRPS16, NR1H4, RB1, EIF2AK2, TMOD1, AARSD1, POLR3H, SCARB1, CD34, RNF34, KIF24, LMNA, PICALM, MYO1C, UMPS, RAC2, SIN3A, PRDX1, NFE2L2, SLC39A14, LDLR, SMARCD1, NEK1, IREB2, TTC5, IL33R, FZD3, CCL4, ARG1, PCDH12, KRTAP10-9, RPL5, MFHAS1, CUL7, SFXN3, POMGNT1, FBN1, PRMT7, SRC, PLOD1, PSD, CEP290, PCK2, SERF1A, ALPL, ROBO3, RFPL1, SF3B1, ABCC9, RNASEH2A, ST6GAL1, TNNI3, FEZ2, HPS3, MAPK10, FAT4, ARHGEF10, SLC35A2, ACOX1, AIP, AIM2, DEGS1, PPP1R8, FKRP, LAMA3, MAP1LC3A, MT1E, RASAL1, MCOLN3, BSN, CD200, ARRB2, USH2A, PMS1, ATF6, ZNF439, PTK7, DCLRE1C, MRPL2, PIP, TSPO, ATG5, RECQL5, TFB1M, ATP6V0A2, SLC6A9, MAD2L2, USP4, ITIH5, CHST3, PLS1, RIF1, PIGL, CCDC40, NGFR, LRP6, GRAP2, WDR48, TGFB1, PGAP1, MKI67, KCNK1, SYAP1, INPPL1, IRF6, OR10W1, NDUFS1, PPBP, SLC16A2, THRA, TMEM59, SEMA3G, TLR9, SLC7A1, NHERF4, SNAP23, MEF2C, ZNF81, ATP1B2, PODXL, HBA1, NEFH, GFPT2, COL11A2, NFKBIA, PARD6A, SMAD6, BAX, HIRA, CNOT2, ERLIN2, TBC1D24, AZGP1, NEUROD2, CD74, SH3GL3, MYC, MKKS, PSMD3, STX17, REST, MMP8, PPP3CB, CAMK2B, SPTLC2, LYN, PDPK1, ASB10, MYO1E, TYRO3, CTNNBL1, XYLT1, RARB, SDHA, CFB, LMX1B, ATP7A, IQSEC2, MAP2K3, POLR2B, TRAF1, RFC2, LMAN1, AVP, RAB23, RAB1A, LGALS12, RPS29, TLR4, SPPL2A, KLHL7, PLCG2, ARHGEF5, CYB5A, ALG1, ABCD4, ABCC3, RPLP0, CYB5R3, MT1F, PDE8A, LXN, NF1, MYOZ1, PHOX2B, HPS4, AHR, PIP5K1A, ACSS2, ADARB1, PKD1, ADCY6, ATR, QDPR, PSMD7, BRCA2, TARBP1, TCIRG1, NUP85, TTC7A, PLXNB1, KRTAP1-5, SHANK3, ABHD5, ARID1A, DOCK2, OR51E2, SMAD4, TMSB4Y, CCL19, PRKACB, ARSB, YWHAE, NDST4, BRCA1, BUB1, DENND1A, PDGFRB, LPIN2, PRKCH, LZTR1, CDKL3, MT1G, P2RY2, TLR2, SNAP29, SMAD3, MLH1, STAT5B, ITSN2, LGALS3, STIM2, SLC5A5, USP46, CBL, HAVCR2, ETFB, CYFIP2, ZC3H12A, SYCE1, PPARA, TLR5, ARX, NFKBIZ, PSMA4, CD83, PRKCD, ISL1, GATA2, KCNN3, PTPRO, PTPRZ1, CHCHD2, GNE, RAB8A, MCTP2, SLC25A1, SH3KBP1, STXBP1, CD40, USP8, ITGA3, CLIP1, SRGAP1, RERE, PRKACA, JUN, MVK, NQO2, VPS54, SIX3, LZTFL1, FOXH1, RELB, KRTAP10-4, PTAFR, WWOX, RGL3, DNAL1, RCN1, PKD1L1, ANAPC5, YWHAZ, MGAM, TRAPPC4, VNN1, HLA-DPA1, SFRP1, CDC6, PRLR, CD320, TUBE1, MYL6, NDN, FZR1, MTMR14, SEMA3F, TPRKB, TF, TRIP12, NRAS, MEF2A, PFKL, AURKB, KLHL9, CALR, TSG101, PTK2, RAB4A, HDAC9, KIF1B, NR4A2, CD3E, TNFRSF10B, SRPK1, CFL2, FOXP3, RGS4, SPTBN2, SLC30A5, REL, PTPRA, SUPT6H, SMARCB1, RHBDF2, GANAB, SELP, ELN, BID, TREM2, COLQ, GPR137B, RPL7A, PDP2, MTDH, SMARCA4, TRAPPC6B, CTBP1, KALRN, ITPR1, MAP2K5, EXTL3, TAF12, LLGL1, ACTA2, LST1, FERRY3, DUSP16, ZNF462, UBE2T, PIGN, PTPN6, BECN1, CSNK2A1, SLC45A2, CTNNBIP1, LIME1, CALM1, B3GALNT1, RNF8, WT1, MMP14, ITK, MITF, PKNOX1, DMAP1, HLA-DQB1, ACSL5, NPM1, GUSB, DYNLRB1, SOX18, CC2D1A, KIF5C, MSN, HLA-B, RORC, RNF6, TBC1D23, ADIPOQ, ALDOA, LTBP3, AP4E1, SERPINA1, TERT, ZNF655, TGFBR1, MAPK8, UGP2, OR7G2, CTNND1, CYP26B1, DNMT3A, PRKDC, SHOC2, MEGF10, TBCC, UNC93B1, PSMB9, RPS15A, PLD1, DZIP3, CDC14A, IAPP, STK24, SOX6, RPL15, SLC3A2, CAD, PSEN1, CDYL, ALG13, SPG21, SFRP2, LBR, TIMP2, RPL27, SLC10A7, CASP8, PIK3R1, CDK5R2, PAK2, STAR, CNTNAP4, CD8A, POLR1D, PACS1, EPB41L5, CMIP, KATNAL1, CSF1R, HBB, IQCB1, CLOCK, IKBKG, P2RX4, PIK3C2A, SEMA4A, RPL14, MAP2K4, DTNBP1, PDE6H, APH1A, SLC25A20, P2RX3, CYP4V2, EP400, LZTS2, PER2, AP1S1, TEX12, MYSM1, ACAT1, KIF15, HK1, MMP15, ESPL1, DDI2, MAPT, PIF1, SHMT1, NIN, PPEF1, MBTPS1, NDUFS8, CYP27B1, CACNB3, SH3PXD2B, DNAJC5, PTRH2, PRKAR1A, ADAM10, SLC38A1, PLCE1, RSPRY1, ARV1, NEDD4, PRDM2, BDKRB1, CLDN16, USP47, FH, MAFB, TUBB6, TAF1, MPP1, ERGIC1, VPS11, JMJD1C, OXA1L, ABCG5, CPLX4, TSPAN7, WNT9A, RASIP1, AP3B1, KLF4, PPM1D, KRT10, ITGA7, RPL10, CXCL12, SCN10A, SEMA3E, PTEN, LAMB2, BCAP31, TAOK2, ZMPSTE24, NIPBL, LRRC32, GPRC5D, XPR1, YWHAB, GABRD, BCAS3, RTP4, KCNN4, IL21, GATA4, PCTP, NUP155, STK11, HKDC1, ABCC10, SH3GLB1, NTRK3, LEF1, PICK1, ATP2B1, MTMR2, FGFRL1, DOCK6, CACNA1H, IL4R, PPP1R9B, DYRK2, TRMT1, PORCN, TNF, DERL3, NDE1, NDUFV2, APC, CYP26C1, RETN, VILL, RPL6, KCNK6, SPRY4, DHH, COL7A1

Column: 12920_2022_1306_MOESM3_ESM.xlsx-GO_gene_sets_used_in_the_GSEA-Unnamed_201
Caption: Additional file 3. GO and KEGG gene sets used in the GSEA
Genes (604): RGS4, IDH3A, CAV1, SLC15A3, KRTAP10-6, SNRPE, GPC4, PRKAR1B, POLR2G, CCL20, RHOA, NDP, GANAB, ZBTB7B, GTF2E2, PLEKHG2, CDK10, DGKZ, RPL11, RPL15, BRAP, POLR2C, SLC18A1, DISP1, RHOG, MAPK1, STAC3, ATRN, TARBP2, TGIF1, SATB2, TBX18, RAF1, ISL1, LMBRD1, GOSR2, SLC10A3, NDUFS4, ATP7A, KRTAP9-2, MKKS, UBE3C, CAPN2, VPS16, ILKAP, P2RX1, RNF2, ROCK2, MORC2, MCTP2, RRAS, MMP14, DDI2, RAB8A, TRNT1, GRN, SIRT6, SI, MAK, SERPINE1, PTPN11, SCARB2, CFLAR, C1QA, OR7G3, MAP3K7, ODF2, PITPNM1, PPID, DUOX1, SENP2, RELA, NFE2, ZNF462, WT1, CALCA, AGPAT2, SMARCA2, RND2, ITPR2, PCM1, PSMC3, SRPK2, NEFL, ECSIT, ZNF335, WASL, NR2F2, IPO11, VNN1, RNF123, APOC1, GAL3ST3, KCNMA1, REST, MLLT3, NR1D2, CYP19A1, HERC1, CXXC4, ISG20L2, MYH3, ATP6AP1, BAX, SARS2, ATXN2, CDC73, SDC2, SFRP1, RAB5A, SMARCD2, HCN3, UBE2T, PRKACG, NDUFS3, RAB3D, CD4, PSMA5, ITCH, PIGT, DNAJB11, PPP1R9B, RPL26, CDCA7, ADAR, KRAS, ABHD6, JAM2, PEX3, BAD, HYLS1, DERL3, CCNT2, SLC26A2, BAZ1B, LLGL1, ELN, F2RL3, CDC34, SESTD1, PHF1, OR4C15, P2RX4, MAP4K4, C5, FNDC4, UXT, LACRT, ANKRD27, PSEN1, KIAA0586, CD40, CDKL5, MMP17, TNFRSF4, NSD1, MRPS18C, RNASEH2A, PRNP, ACOX1, PUM1, POLE4, PRKAG2, SHH, RPS17, NCOR1, ITGA3, PIP5K1B, TMCO1, PDGFRA, PAK3, TNFSF12, TMEM63A, BMP7, SLC24A1, PSMB9, MME, TCF4, NTRK2, TGFB1, MMP9, MICAL1, IQGAP1, LEP, OFD1, IFT57, PRDX1, NCALD, BAIAP3, TBC1D14, CD81, ACVR1, TNRC6C, RBM20, GALT, LTBP3, PLD1, PTPRR, CCL5, NRL, CCL4, EVC2, STX11, RPS2, SLC25A14, MAGEL2, ZIC2, KCNK9, SEMA3E, BSG, DKK1, CHST3, NFE2L2, CTNNB1, GP9, NHERF2, TNKS2, CD34, SPTBN5, HBA2, STS, STX18, RSPRY1, CYP26B1, HRH2, MMP2, PPME1, SMAD7, BDKRB2, ESR1, B4GALT7, COG3, MTHFD2L, MUSK, TNFRSF1A, OR6N2, RARA, ATG16L1, ITGA5, STIM1, SPAST, GUCA1B, PTPRN, CRTAP, KY, MAPK3, LACTB2, CASD1, PRKRA, MMP25, CEACAM1, CXCR4, DMD, QKI, MC1R, FGFR3, APP, ACOX3, GDAP2, FTSJ1, PFAS, RTTN, STAU1, TGFA, HM13, POLH, TTK, ANAPC1, PSMA6, TMEM43, NIN, AP3D1, PMS2, MINK1, XYLT2, SEMA6A, CHRNA6, LMNA, SPHK2, CD79B, VPS25, TAF15, AMDHD2, ESAM, PKD2L1, GALNT4, MARCO, VAPA, UGCG, TGFBR2, TNFSF18, ATP6V1B1, GHRL, ADAMTS13, HYAL3, CRBN, RDX, METTL3, TFAM, COPS3, CANT1, TP53, JMJD1C, SNCA, BDNF, FARS2, DERL2, TNXB, SCO2, TNFSF4, BCL6, PPARD, LPXN, BAG3, TPM2, SLC35A5, PTPRC, JAM3, LRRC56, BTD, PLOD3, GALK1, FLI1, ENY2, NEK9, KRTAP10-11, BMP1, TREM2, ERCC5, RPL4, MRPL4, FASLG, SLC9A6, PPP3CA, RAD51C, EFNB1, PURA, CBL, RAB40C, JUNB, MYOD1, TIAM1, DLST, PRPH, BACH1, PRPF38B, TTN, MYLK, FLII, GTSE1, PPP1CA, SFRP2, VAMP3, PTGER4, FANCA, PER2, PEX6, STK3, TUBB2B, CBLB, SEMA4A, LAMB3, SNX6, UTRN, SYP, CAMK2B, YWHAE, MAPK13, SSR4, PRKACB, PEX12, CACNA2D2, ANKRD11, USP8, PSMC2, PLAU, PEX1, CRLF3, SYK, SLC39A13, INTS1, KCNK13, IVNS1ABP, ITGAD, TBX3, PPP2R5D, CNOT3, PODXL, ZP3, STAM, RAD21, SLC4A2, ATF4, PIGL, CUBN, MTHFR, CIB2, TRPV4, FEZ1, SPOP, GLI3, RECK, CFL2, PAFAH2, SMAD4, DLGAP2, PLXNA3, ROCK1, PTEN, TESC, B2M, CIAO1, CHMP1B, SBDS, MAP2K6, TRAF7, MYOC, ACTL6B, VAV1, PMS1, AP3B2, CAB39, RPGRIP1, SLC6A1, TBX22, IL6, FRAS1, C1S, NIPBL, SP1, LGALS3BP, ARID1B, DDX41, SORBS2, CCNJ, GPSM2, AKT3, BIRC6, PPP3CB, TTC8, PSAP, APOBEC3B, TRPC6, CAMLG, SCN5A, KIF11, LY86, ARF4, CACNG1, AVP, WIPI1, PPP2R2D, COL2A1, SEMA4G, MT1F, CCKAR, PDE6D, TP53BP1, CASK, NOTCH1, MEFV, DYRK1A, STAT3, NUP88, NR3C2, TRAPPC4, FZD5, PYGM, RERE, BMP2, CD276, NUMA1, PDE8A, TEAD2, ANAPC7, CD9, RAB6A, INPP5E, AURKB, CHRM3, SMC3, UACA, POU4F1, NUP155, ST3GAL1, TRAF2, SART3, TESK1, FBXO31, SPRY2, SF1, ESPL1, PLD2, HPCAL4, SYAP1, RBM8A, MAN1A1, PSMD11, ZNF81, TSEN2, AXL, KIR2DL4, TRMT1, YY1, CD28, BUB1B, NCF1, B3GALT2, SREBF1, HSD17B12, CHMP4C, ALG13, MAPK8IP1, PTK2, CES2, LMNB1, DLG4, CCS, UGT2B4, ISG15, SDHC, ABCC6, PCNA, MYO5A, NKX3-1, PPOX, HDAC4, NR2C1, ADARB1, NDUFS1, DZIP1L, PKD2, TNNT1, ABCG8, MED12, PLS3, MIER1, SART1, SDHA, ZC3H12A, TIMP4, MKS1, FOXP1, OR4F29, SEMG1, ICAM1, SORL1, MT1H, RPL23, KIF15, PPP3R1, NRGN, CYP27B1, TECTA, KCTD7, GATA4, SHMT2, ELOVL6, FLNA, TRIM5, TSEN54, HCFC1, PIK3CD, MAPK9, RPL38, OPA1, CALM1, ECE1, ALDOB, RXRA, AVPR1A, PRKCQ, ATP1B1, TBCD, EXTL3, APC, BAG1, EIF2AK2, RPL7, MAP4K3, NR1D1, LDB2, HUWE1, NUP214, SKI, RNF20, BCAS3, NUSAP1, MAP1B, MTNR1B, GTPBP3, SET, TFRC, NCF4, POLA1, P2RX5, CD36, ERCC6, CHD1L, LYZ, INSR, RHBDF1, FAT4, MT1G
